Paper: PMC11176588
Source: Rummagene, which extracts columns of genes from supplementary tables. Genes are given as human symbols even where the study used another organism, and not in the table's order.

Column: CAM4-13-e7391.nxml-TABLE_4-Gene_Symbol
Genes (24): CD14, CD2, CD3D, CD86, CHP2, CLDN7, CSF2RB, FCER1G, IL10RB, ITGA7, ITGB7, ITK, JAM3, LCK, MAP4K1, MAPK3, MYH10, NCR3, PIP5K1B, PTPRC, RASGRP1, SCIN, STAT4, TYROBP
